Source: Rummagene, which extracts columns of genes from supplementary tables. Genes are given as human symbols even where the study used another organism, and not in the table's order.

Genes (11): LCK, DKC1, TRAF1, CCND1, MMP1, CXCL8, MMP15, TNFAIP3, BIRC3, CDK4, RELB
Column: 12935_2025_3926_MOESM1_ESM.docx-2-ID

Paper: PMC12302887
